Paper: PMC2258176
Source: Rummagene, which extracts columns of genes from supplementary tables. Genes are given as human symbols even where the study used another organism, and not in the table's order.

Column: gb-2007-8-11-r252-S1.txt--gene_1
Caption: additional data are available with the online version of this paper. Additional data file **1**  Additional data file 1Presented is a table listing the top 92 predictions of gene pairs most likely to cause the same disease, as assessed by physical interaction in the HPRD database and co-expression  Click here for file
Genes (63): ACTR2, AURKB, BGN, BLK, BUB1, BUB1B, C1QA, CAV1, CCNA2, CCT3, CCT7, CCT8, CD19, CD247, CD28, CD79A, CDC20, CDCA8, CDK1, CFHR2, COL1A2, COL3A1, COL4A1, COL4A2, CYBB, DOCK2, FEN1, FGB, FYB1, HBA2, HCLS1, HNRNPD, JUNB, KRT14, KRT8, MAD2L1, MBP, MCM3, MCM5, MCM6, MCM7, MYH2, MYOZ2, NCF1, NPM1, PFN2, PLG, PTK2B, PTPN6, PTPRC, PTTG1, RFC3, RFC4, RPL4, S100A9, S100B, SEMA4D, SNRPD1, SPC25, SYK, TLR1, TPX2, VAV1

Column: gb-2007-8-11-r252-S1.txt--gene_2
Genes (63): ACTN2, ACTR3, AMPD1, AURKA, BIRC5, BUB1B, C1QB, CAV2, CCNA2, CCNB1, CCNB2, CCT4, CCT6A, CCT7, CD22, CD3D, CD79A, CD79B, CDC20, CDC6, CDCA8, CDKN3, CFH, COL1A2, COL4A2, DCN, DOCK2, FBL, FGA, FGG, FN1, FOS, GFAP, HNRNPR, ITK, KNG1, KRT18, KRT5, LCP2, LUM, MCM2, MCM3, MCM4, MCM5, MCM6, NCF1, NCF2, NCKAP1, NDC80, PCNA, PLP1, PTK2B, PTPN6, PTPRC, RAC2, RFC3, RFC5, RPL10A, RPL6, S100A8, SNRPF, SPARC, TLR2
